Paper: PMC8977034
Gene lists read by software from the paper's tables and supplementary files (Rummagene). Names were converted to human gene symbols, whatever the organism studied; row order is not kept.

Column: 12951_2022_1384_MOESM1_ESM.docx-0-No; 12951_2022_1384_MOESM1_ESM.docx-1-Peptide; 12951_2022_1384_MOESM1_ESM.docx-2-DPPs
Caption: To screen the DPPs that can transfect ASOs efficiently into bacteria, we synthesized **1**  Additional file 1: Figure S1. The HPLC and mass spectra of DPP1-DPP6. Figure S2. The HPLC and mass spectra of DPP7-DPP12. Figure S3. The identification of L-DPP, ASOs, and DSPE-mPEG2000. Figure S4. The screening of the N/P ratio of ADs. Figure S5. The encapsulation of ASOs and binding rate of DSPE-mPEG2000 in the nanoparticles. Figure S6. Screening the molar ratio of DSPE-mPEG2000 in DP-AD. Figure S7. The characteristics of the nanoparticles. Figure S8. The serum stability of DP-AD. Figure S9. Uptake efficiencies and growth curves of DP-AD in E. coli and S. aureus. Figure S10. Uptake profiles of DP-AD by E. coli and S. aureus. Figure S11. The cytotoxicity and hemolytic activity of DP-AD. Figure S12. Uptake efficiencies of DP-AD7 incubated at different temperature. Figure S13. Growth inhibitory effect of DP-AD7anti-acpP in bacteria. Figure S14. Gene expression effect of DP-AD7anti-acpP or DP-AD7anti-rpoD in bacteria. Figure S15. Histological morphology of the organs. Table S1. The sequences, property and the number of His residues of DPPs. Table S2. The purity, m/z values and positive charge number of DPPs. Table S3. The solvents and concentration of store solutions of DPPs. Table S4. The size and zeta potential of DP-AD. Table S5. The positive ratio of bacteria after co-incubating with FAM-labeled DP-AD. Table S6. The minimum inhibitory concentration of DPPs to bacteria
Genes (8): CTSC, DPP10, DPP3, DPP4, DPP6, DPP7, DPP8, DPP9
